Gene lists read by software from the paper's tables and supplementary files (Rummagene). Names were converted to human gene symbols, whatever the organism studied; row order is not kept.

Genes (63): APAF1, DAB2IP, BHLHA15, AUP1, DNAJB11, BCAP31, DERL2, COPS5, ATF3, ADD1, CREB3, DERL1, CFTR, AGR2, ALOX15, CCND1, ARFGAP1, BAK1, BCL2L1, BRSK2, AIFM1, DDIT3, BBC3, AMFR, ATF6, BFAR, DDX11, CEBPB, CDK5RAP3, CREB3L1, CHAC1, CTH, BOK, DCTN1, CALR, CASP4, DERL3, ATG10, CLU, ACADVL, BCL2, BCL2L11, CCDC47, DNAJB12, ATP6V0D1, ANKS4B, ASNS, CAV1, ANKZF1, CREB3L4, CTDSP2, ATP2A2, CUL7, CREB3L2, ATF4, DDRGK1, CCL2, ATP2A1, ATXN3, CXXC1, ATF6B, BAX, CREB3L3
Column: DataSheet_1.docx-1-ERS-related_gene
Caption: TMqPCR SYBR® Green Master Mix (Yeasen, Shanghai, China) with the primers provided in the **Supplementary Table S1**  Click here for additional data file

Genes (63): HM13, GSK3B, HSPA13, MAGEA3, GSK3A, DNAJB2, MAN1B1, DNAJB14, EXTL1, FBXO6, GET4, HERPUD1, HDGF, IGFBP1, DNAJC10, EIF2AK4, FOXRED2, FKBP14, ERP27, EEF2, LRRK2, EXTL3, EIF2AK3, MANF, ERN1, JUN, EDEM1, ERP44, HYOU1, FICD, HSPA1A, EIF2S1, EXTL2, KLHDC3, GORASP2, MAP3K5, ERLEC1, ERLIN2, ERLIN1, DNAJC18, ITPR1, HSPA5, EP300, FAF2, KDELR3, EDEM2, ERN2, DNAJB9, EIF2AK2, EIF2B5, GRINA, EDEM3, FBXO2, FCGR2B, GFPT1, GOSR2, DNAJC3, LMNA, ERP29, JKAMP, HSP90B1, FGF21, FLOT1
Column: DataSheet_1.docx-1-ERS-related_gene_1
Caption: TMqPCR SYBR® Green Master Mix (Yeasen, Shanghai, China) with the primers provided in the **Supplementary Table S1**  Click here for additional data file

Genes (63): RNF139, OPA1, SGTA, RNF175, PDIA6, SEC61B, PLA2G6, RHBDD1, SGTB, SIRT1, PIK3R2, PMAIP1, RNF5, SERP1, RASGRF2, PPP2CB, PDIA2, NCK2, NFE2L2, PDIA3, PPP2R5B, SDF2, MBTPS1, RNF103, SRPRB, RNF183, PDX1, RCN3, PREB, PDIA5, PPP1R15A, SERP2, SEC31A, PIK3R1, P4HB, SERINC3, OS9, RASGRF1, NFE2L1, SHC1, PARP16, PTPN1, NPLOC4, PPP1R15B, SCAMP5, NRBF2, RNF186, SEC16A, RNF121, SRPX, SEL1L, RNF185, PDIA4, SDF2L1, MBTPS2, PML, PSMC6, SESN2, POMT2, RNFT1, PARK7, PTPN2, NCK1
Column: DataSheet_1.docx-1-ERS-related_gene_2
Caption: TMqPCR SYBR® Green Master Mix (Yeasen, Shanghai, China) with the primers provided in the **Supplementary Table S1**  Click here for additional data file

Genes (63): TRIM13, TRIM25, TBL2, TMBIM6, TMCO1, TNFRSF10B, USP19, TXNDC12, SYVN1, USP14, UGGT1, UBE4A, UBE2J1, YOD1, UBE2J2, USP25, UBXN6, TMUB1, UBXN8, UBXN4, TPP1, TMEM117, UBE2G2, WIPI1, STT3B, UBE2K, TMTC3, TSPYL2, USP13, THBS1, VCP, UFM1, TMUB2, TATDN2, WFS1, TTC23L, TMEM33, UBQLN1, SVIP, TRIB3, SSR1, TRAF2, TMX1, UBE4B, UGGT2, TMEM67, STC2, TLN1, ZBTB17, UFC1, TP53, UBQLN2, YIF1A, UBXN1, UBAC2, SULT1A3, STUB1, THBS4, TARDBP, TMEM129, UBA5, TOR1A, VAPB
Column: DataSheet_1.docx-1-ERS-related_gene_3
Caption: TMqPCR SYBR® Green Master Mix (Yeasen, Shanghai, China) with the primers provided in the **Supplementary Table S1**  Click here for additional data file

Paper: PMC9386564
